Source: Rummagene, which extracts columns of genes from supplementary tables. Genes are given as human symbols even where the study used another organism, and not in the table's order.

Genes (870): EPHX4 CXCL3 HCK PADI2 GADD45G LONRF2 ABCB4 TRIM9 HAVCR2 PI15 PLEKHA7 RAPSN FGF5 SIGLEC7 P2RX1 HIVEP3 SLC2A5 BICDL1 LAT2 RELB S100B TNFSF13 ERMN MMP25 ITGAM MOSMO CTSH COL23A1 RAG1 HCST KIF19 SLC1A3 SYK KIAA0319 TFEC GMNC OTULINL CXADR AKR1D1 DTX1 SEPTIN3 EDNRB CCL22 PLA2G4C DNAH12 PARM1 L1CAM CARNS1 CR1 CCNE2 KCNG1 ANGPTL5 EEPD1 C17orf107 CADM1 IL18 CDH4 CAMK2A DENND2A CXCL16 GJB2 MYMX RASAL1 C5AR1 CYP2E1 FGF13 ST14 TINF2 ARHGAP25 GPR35 OCSTAMP MBP MYH3 VCAM1 MRC1 KLHDC7B EPSTI1 ZNF367 PCDHB9 AKR1E2 SIGLEC10 CXCL1 DHRS4 ZSCAN4 CYS1 GRIK2 RASSF4 LDLRAD4 IL34 TMEM150B NCF4 SLC38A3 PRXL2B RNASE2 TMEM176B CD48 F8A3 ABLIM2 PPP1R3G SOX9 PFKFB1 NCF2 MMP9 INHBE TMEM132B C1orf162 SLA ACOT11 SSTR1 POPDC2 RGMA LRRC25 CLEC5A TUNAR ITGA9 CD38 PLBD1 SFTPD FPR3 GLUL C16orf54 SASH3 RAMP1 ST6GAL2 SH3GL2 CPVL SLCO2B1 CSF1 CSTA NR1H3 SLC7A8 LRG1 CD83 MLIP LAMC3 CYSLTR1 GSTT2B RASGRP4 DES ZYX SCART1 WDR62 VSIG4 CTSZ HRH2 TREM1 ICAM1 AIF1L AADAC POU2F2 TREML1 DEPDC1B VAMP8 ADCY8 RHBDF2 SLC37A2 GPR82 KCNN1 BTBD7 SIDT1 BIRC3 MEST EFCAB12 HSD11B1 PGAP3 ACP5 TAFA5 C2CD4A CYP2S1 MNDA DOCK2 GPR137B TIFAB RUMY4 THEMIS2 RAB20 PWP2 TNFSF8 MAP3K21 TYMP RARRES2 MEI1 C1R NOD2 FGD3 CYTIP CLSTN3 AMPD3 CD86 CTSB P2RY8 ALX1 CLEC18A APLN FFAR4 SOCS1 DYNLT2B CRYBB1 BDKRB2 CD300LB RHOF MATR3 PPARGC1B B4GALNT3 KIRREL3 RSAD2 TLR1 MARCHF1 APCDD1 OSM TNFRSF4 FCGR2A SERPINA9 TLR2 ESPNL HPSE PRSS36 SECTM1 BLNK HMMR COL10A1 LAPTM5 CLDN16 KLF17 EFCAB8 P2RX6 P2RY6 KCNN2 GRIN3A SPN ZNF630 SCRG1 CLMB KLHL31 CCL8 NYAP1 CDK18 CCNA2 SEMA3E SPINT2 GRTP1 COXFA4L3 SAMSN1 ITGAL CAMK1D ZGPAT CARD14 ERP27 SELPLG TMC8 ATP2A3 MUTYH WNT16 CCN4 FERMT3 LACC1 IL16 EVI2B H2AC16 SNX20 ATP8B4 AOC1 TENM4 NDNF KCNMB1 GPR141 TLR8 SULT1B1 MTFR2 UNC93B1 FBXW10 CD101 ITGB2 NFKBIA TRPA1 WFDC1 OPLAH NFAM1 CD209 UCP2 C3AR1 NEIL3 PTPRZ1 CYTH4 FUCA1 RUNX3 NRXN2 ZNF750 CKB TTC36 PLD3 PCSK4 SULT4A1 ADAM8 HMOX1 FAM184B POLQ GPR68 TBXAS1 RAB3A UCP3 KCNA1 TMEM200C LPL SLC13A3 CD84 CYBB FHAD1 HK3 PRRX2 FOXL2NB CIITA NCKAP1L FBP1 KL APOE ALPL TBX21 FGR PTPRC DCLK3 S100A9 COL24A1 MSC SULT1A1 GM2A ANKRD30B RRAD MGARP MMP7 SUCNR1 ACRBP PUF60 ANO1 TMEM266 AP1S3 CCR1 ENTHD1 PRUNE2 C1QC STX11 FCRLA PNPLA7 TJP2 DOK2 PTPN6 LINGO1 PAPLN LRFN5 SLC28A3 ATP6V0D2 SYNDIG1 CLDN1 CYSLTR2 CD300LF KCNE3 VAV1 BDKRB1 RAP1GAP ADGRG6 KCNJ1 SIGLEC9 KCNK13 EXTL1 CCNA1 PYY EAF2 DEPTOR SLC14A1 GPR84 ESR1 SPP1 OPCML FAM20A PLXNC1 BPI CASP1 EGLN3 C1QA FAM181B CXCL5 TLR5 CD163 CHD9NB CCL13 PLPPR3 FCER1G SPINK1 GREB1L IL21R TMEM236 SPOCK3 CSF3R VSIR CSF1R ISLR2 PILRA CD180 LRRC38 DLX6 CLEC7A KIF20B ARSI AS3MT DAGLA MAP7 TMEM163 RUMY3 PDF RTN4R ASPN CD300C TRAF1 RGS16 PRND FYB1 MYO1G CD226 MPEG1 AJM1 MARCO MMP12 CCSER1 PIPOX PFKFB4 NFKB2 MSR1 SLCO4A1 FMNL1 BIN2 C5orf46 SEPTIN4 LRRN3 MX2 KIAA1755 EGR2 CLEC19A KCNH1 SLC30A4-AS1 PSTPIP1 KYAT1 IQGAP2 QPRT VPS28 CA4 CLMN RAB11FIP4 LIPA PCLAF TCN1 FAIM2 SLC30A3 TTC14 CD82 C1QB RAB39A MACC1 TMEM86A SASS6 LCP1 TMCO4 MYH15 NXF3 COL8A2 ITGAX DLEU7 SLIT2 IRF8 C1QTNF3 TXLNB COL15A1 MRO RND1 SLC11A1 CABCOCO1 OR1Q1 PAPPA2 CD36 RGS9BP SCIN CAPN11 GPR132 STON2 NRG1 LMTK1 GLDC RNF207 GSDMA CD37 SEMA4A CTSD SEPTIN1 KLHL10 DNM1 NR3C2 IRAG2 KRT17 SYT3 NIPAL4 PTPRN GRIP2 LGI2 COL17A1 PLA2G7 OVOL1 NTM RXFP1 KYNU APOC1 RTN1 DGAT2 FCGR3A ALOX5AP NDRG2 NUF2 PAOX MAMDC2 NFKBIE CORO1A ZNF138 MYO7A AMZ1 IKZF1 SLC4A3 STARD6 ZPLD1 FAM194C ARHGAP45 KNL1 ZGRF1 TNFSF14 SPAG4 RASAL3 PSD2 LRRN4CL COL7A1 PIK3R5 POU5F2 KCNA6 PEX5L SH3BP1 ANOS1 KCNQ1 STAT4 TRIM36 TEN1 MAFB SELENOP PRRG4 COL11A1 NPIPA3 KCND3 FBXL22 MYRIP SLC15A3 ATF3 ARHGAP4 WAS C5AR2 DOCK8 DAPP1 CLEC11A CA9 PDE1B RAD17 ICAM5 WNT7B PRKCB SLC46A1 ABCC2 SLC29A3 IL1B TNIP3 SNTG1 CCL23 MATK PLK4 CCL2 ARHGAP9 ANTXR1 GOLGA6L9 KMO PTAFR NTNG2 ARRB2 C3 CENPH TNFAIP3 MS4A6A CCR5 CD14 BTK ADAM28 ASB16 SCIMP FGFBP3 RNF150 TPPP3 SLITRK5 SDR42E1 TNFRSF8 STAB1 CXCL2 LRRC66 RGS9 CIBAR2 CYP27B1 ARAP2 PTGIR LY86 CASS4 CLEC4E AGBL3 CD53 TRPM2 TNFRSF9 SLAMF8 FRMPD3 TNFSF13B TLR7 IL4I1 ADRA2B UCN2 SELE CXCR5 RNASET2 FGL2 LMX1B ANGPTL1 ARHGAP30 GPR65 IGSF9B RTP4 SLC44A3 PTPN7 HNMT CCDC39 PLEK SLFN12L TPH1 LYZ FCGR1A ATP1B4 PPP1R36 DCSTAMP CLEC4A IL1RN MYO1F DPYD SLC7A7 FTL ANKRD7 PLCB2 GAP43 B3GNT7 ZNF449 GNRH1 NLRC4 DSC2 PENK SYCE2 TAGLN3 FRMD5 SLC16A6 GRIN2D FOSB PHYHIP TYROBP BCL2A1 CA2 TGFBR3L MS4A7 KLHL4 ACSM5 DENND2D ITGB7 OSR1 CX3CL1 NEURL2 LRRC70 GLI1 SIGLEC1 SHISA3 LCP2 RASSF5 BMP8A GLT1D1 CD163L1 KRT19 PRRT2 C3orf80 TEKT2 ZNF385A TTK EGR3 SLC8A3 ADA2 KCNC3 IL12RB1 SFMBT2 DENND1C SSTR2 IRAK2 FBXO24 DRAM1 PARVG C4B GPBAR1 TMEM176A LHX6 FTCDNL1 GAS7 EFCAB10 RBM47 JMJD7 AOAH CACNA1H RASGEF1B IL10RA FUOM NTRK1 FCGR2C GPR137C VWA1 IGSF6 TIPE2 WDFY4 CD244 PCDHB16 TMEM26 FCGRT PRAM1 CAMP ZNF197 RGS1 TESC FAM90A1 TRIM74 SYNGR3 GULP1 ADAP1 EPHX2 CTSS ZSCAN5A PSAP SPTLC3 NGF GAL3ST4 KCTD11 MALL ADAP2 ABCC3 HOXA2 CXCL8 DEPDC1 TMEM71 THAP10 CHST6 GSAP ACSM1 RCSD1 CCDC38 KCNAB2 LILRB1 KCNS2 VSIG10L PBK CD4 IFIT1 RNASE6 TOX SGPP2 ADRA2A TREM2 IFIH1 LDHD NKG7 NUAK2 UNC13D CTHRC1 CD74 ABCA12 PABPC4L NPL FCGR3B HGF N4BP2L1 ADORA3 ABAT ITM2A MAPK13 H4C2 SYT12 LHX2 RHCG SHBG NCF1 CD300A PDK4 GNA15 TNFSF15 MX1 MSX2 GPRC5A AMY2B SLC43A2 ADCY10 TM4SF19 TASL KCNJ6 ELP5 TGFB3 ZNF878 RBP1 PIK3AP1 SYT6 NALCN TECTB SYT14 PGR KY REPS2 TLR6 EVA1C NLRP3 NECTIN4 SORL1 FOS GPR34 IL2RA TNNT1 ELAVL4 P2RY2 CEBPE TAGAP PCDHA7 CFAP90 S1PR5 ASPM FSIP2 DTX4 CIMAP1B ACTL10 CD79A APOBR TMEM178B SPI1 PTPRO TNFRSF11B CCDC180 RIPOR3 IL10 SYNPO2L CSF2RA CD80 MFRP AGAP2 SERPINA1 DHRS13 RENBP C20orf204 ADGRV1 FSBP NUP210 CD52 CARD9 C11orf87 GRM5 FGD2 GIPC2
Column: 13075_2026_3849_MOESM3_ESM.xlsx-M1-IKK_vs_SF-M1-IKK_vs_SF

Genes (327): ARL17A SMOC2 CST1 EBF4 AVIL FAM186B FGFBP3 PPFIA2 ARPP21 WNT10B DHH KLHL3 WFDC1 MYRIP KLHL41 ZNF608 ADD2 ST8SIA6 AFF3 RRH PGAM2 NDNF POU5F2 RASL12 CFI CCL8 SRPK3 PTGER3 MYOCOS A2M PFKFB1 ALDOC HTR1D B4GALNT3 GNMT SOX8 HHIP PLAC8L1 EREG COL21A1 CLEC18C BACE2 FOXL2NB IL18R1 PIGR RGS9 ARHGDIG SLC8A3 FLRT1 HOXA2 ANXA3 BACH2 NEURL1B IRX6 PIWIL3 ITGA8 CTRC TEAD4 GFAP GPHRA AP1S3 HESX1 FILIP1 MCTP1 ICAM1 CD101 TMEM269 PKP2 SCN9A MOSMO CNTNAP3C OCSTAMP LIN7B TNNT1 CC2D2B GRHL1 MGP IGF2 MAK CPA4 GJA5 PDZK1 UCP3 SYNPO THSD7A SLC9C1 APLN VIPR1 PRR19 CR1 PCDH17 CPZ BEAN1 NCKAP5 FOXD2 GPIHBP1 PTPRZ1 HOXB5 DIRAS3 MLIP KRT7 SLC10A6 SLC7A14 CHRM3 C2CD4A PRSS35 CACNA1H ANKRD55 MCF2L SYT12 FER1L6 RAB38 EFNA2 MRPL38 KCNMB3 SECTM1 SPRED3 TSPAN7 MFRP STRIP2 PAOX REEP1 HSPA6 RCC2 HEYL PRND ZSCAN4 CADM3 CALCRL SUSD2 RAB3C ETV3L PCLO TESC NPPC DYNLRB2 NKX2-2 EMID1 KYAT1 RIPK3 RTP4 GNAO1 APOL3 RBFOX2 CNTNAP3 CCL13 AFAP1L2 H4C2 HS6ST2 GTF2IRD2 INHBB ADGRD1 APOL1 CMYA5 CCL2 DPEP1 ENKUR SULT1B1 DNAH12 PROM1 ARHGEF28 RNF128 MEST SHMT1 ENDOU HTR2B ANKRD30B FLACC1 TNFRSF11B GRIN2A PTCHD1 CFHR3 CFAP90 ODAD4 ATP2B2 IFIT1 ST8SIA5 CUTA ACSM2B SCUBE1 C19orf84 STAB1 RND1 AARD JAKMIP3 TMEM235 SOCS3 FCGR1A PROX1 IFITM3 NR5A2 GLT1D1 ISLR2 CETP CASP1 ANKRD24 SP6 FCN3 NFATC4 TINAGL1 MDC1 MAN1C1 AQP3 POLR3E RNASE2 FOLH1 DYNLT5 MX2 CLDN16 BHLHE41 NRG3 SIDT1 CLSTN3 LIPE UNC5A ZIC4 PARP9 CD80 RASA4 CD79A NUTM2E KCNAB1 DTX1 EFCAB10 TMEM92 TUBB3 TG TRPA1 RNF228 MX1 TMEM178A CXCR4 LRRC17 AS3MT IL15 UCN NPIPA2 RARRES2 FAM110D JPH4 GJA3 AIF1L GDF3 MUC1 TEN1 IL31RA SLCO4A1 SIGLEC1 FAM133A SIGLEC15 HERC5 INPP5J ACTG2 TTC36 COL9A2 HAPLN3 IL2RB IL2RA CCL20 GDF10 BCKDHA SULT4A1 GADD45G TMOD1 RGS7BP SFRP2 AGFG2 RAET1E TP73 LRRC4B EOMES EPHA4 TRABD2B JAK3 VPS28 ACKR1 CCL23 SLCO2A1 COLEC10 FAM167B CYP1A1 CD34 SCNN1A FAM107A MMP13 ANKEF1 C1QTNF6 LRG1 CISH MCF2 HLF IFITM1 FCGR3B GEM EFHD1 ABLIM2 FAM181B GCKR SYCP2 CCL7 CEMIP2 ZNF750 TESMIN SERPINB9 RAMP3 YTHDC1 CXCL11 TGFBR3L LPAR5 TYMP MRC1 INSYN2B PMFBP1 FUT1 MYMX GON7 CABP4 APOA5 ATG9B MUC12 GALNT8 RHEBL1 IL3RA SLC16A14 TMEM273 GABRR2 LYVE1
Column: 13075_2026_3849_MOESM3_ESM.xlsx-M1-TOF_vs_SF-M1-TOF_vs_SF

Genes (846): MEOX1 DACH1 CD37 CD200 CDIP1 PGF GPNMB GBP5 ADAMDEC1 GBP4 LILRB1 ZNF385A EPHA2 ENPP5 HOXB13 CHST13 EFNB2 PTAFR DNASE2B C1orf115 LIMCH1 PTPRB GFRA2 PRKCB EPHB4 SOX6 ASNS ROBO2 SPI1 TPD52 SERPINI1 MCAM SLC2A5 CPEB1 ATP6V0D2 DHH DBP RORB POLR3E LEF1 PKP1 ZNF185 NYAP1 RASIP1 TMEM266 SLAMF8 MTUS1 ROR2 SIGLEC9 NRK TMEM132B SHISA2 F2RL2 ICAM2 FAM43A SPON1 ZBTB16 ZNF711 BEGAIN MAOB PRSS3 FLNB SLFN12L SAMD12 TOP3A KLRG1 BHLHE41 PLEKHG4B ABHD1 HID1 FTCDNL1 RHOF PDIA2 PACRG KCNN4 PIEZO2 FBN2 CYP27A1 HPD ITIH4 MAFB IGF2BP3 CXCL6 BMP6 THSD7A EXOC3L1 CCDC150 PRAM1 HPGD FAM43B TMEM158 CLEC18C EEF1A2 RHEBL1 RASD1 PDPN SAMD11 CHRNA1 ABCA8 ADGRE2 EYA2 TREM2 HTR2B KCNAB2 DIRAS3 IRX6 HEY2 AMTN PLEKHD1 SMIM5 HRH2 BHLHE22 CUX2 STMN2 ANO2 HRAS CCDC85A FNDC1 DOCK3 SLAMF6 KLK1 PCYT1B TFAP2C MALL FAM124B CDKN2B PCSK1 TOX F2RL3 TNFRSF25 ZNF750 CKMT2 PDE10A IL4I1 TCIM HNF4G INA VIT KCNK15 MT1G PDGFD SLCO4C1 ENTHD1 SULT1B1 THBS1 CTSS TSPAN8 GLT8D2 HCK PECAM1 FAM174B NMB SPNS2 SYNDIG1L SEMA3D NOVA2 PTGDS STMN3 VIPR1 CNTNAP3 MIPOL1 CILP2 DENND2A SERPINF1 PCDHA7 AMPD3 SPTA1 PRELP SCARA5 GALNT14 LAMC3 TRNP1 TEX15 HAAO ST6GALNAC6 SLC24A2 SPINK5 KYNU HTR1B MYL4 LY86 SH3TC2 PDGFB CHAC1 EFEMP1 TLDC2 RGPD2 TSPAN13 SVEP1 FBP1 SLC37A2 EEFSEC TMEM169 VWDE PRXL2A SFRP2 TMCC3 YPEL4 MMP16 SNAI3 CDH5 ALX1 CDX1 ACTG2 TRPM6 FDX2 HERC5 TNFRSF10C CRTAM MOB3B CHDH PSME1 SELENOP CRTAC1 KCNK12 HOXB3 TSPAN10 ASXL3 NRG3 SNCA SERPIND1 MMRN2 LGI2 SPARCL1 CDC14C CLMB KLHL13 THBS4 HGD SPINK1 PPP1R3G GPR150 FLT3LG RASGRP1 ITPR1 SOX17 EDN1 PI15 COLEC10 RASGEF1B PCDH1 GZMK ARHGDIG CXADR GRIN2A FAM20A MREG EGFL7 PLEK UNC5A CXCL1 RTP4 EXOC6 MYO1F GM2A BCAN IL15 CX3CL1 CD69 CDH6 LGALS3 TPPP AOC1 SLC7A8 LIPE C16orf95 CD52 MS4A4A RCAN2 CDH23 AMY1B ARHGEF5 PDLIM1 IL18R1 IL33R FCGR2B JAML VNN1 SPTLC3 LYVE1 RARB S1PR1 PDE4B LPL OLFML2A VIP PLBD1 LRRC17 CNTNAP3C PYGM MMP1 SLC14A1 ARHGEF15 GSG1 PI3 EGR2 C20orf144 TIAM1 HTRA4 ACP7 CAVIN2 FGD5 HOXA13 GOLGA7B FSD1 MID1 TIE1 TSPAN33 TOMM5 CDA ART4 DYNLT5 CD24 ENKUR AOX1 C16orf96 RARRES1 COL4A1 REEP1 FGF14 GADL1 CLEC2D GNG11 CD48 FOLR2 ITGAM TFRC VANGL2 KLHL23 TNFRSF14 IL33 ZNF385D ECE1 ALDH1A3 FAIM2 SH3RF2 MGARP FUCA1 IL34 FCMR CIBAR2 AKAP3 ESYT3 GDF3 SYNDIG1 FCRLA LCNL1 TRIM9 SMIM43 KRTAP5-9 PSTPIP1 IGF2BP1 GBX2 CD4 COL10A1 STON2 SLC16A12 SMIM32 DNAAF1 GATA3 RGS7BP CAMK2N1 SIM1 REM1 BPI ADRA2B S100A8 TDRD10 HTR1F TMEM176A TMEM240 LRFN5 ANKRD18B COXFA4L3 GJB2 SCUBE3 LYPD1 PIK3R6 SAMD3 A2M SEL1L3 SCN3B ACTC1 GIMAP7 NRCAM MOBP C20orf204 SLC39A1 ST6GAL1 ABLIM1 TMEM156 SAMD5 KMO GABRR1 STYK1 COL8A1 PTGS2 ANKRD1 CABCOCO1 IL1RAPL1 DNAI7 NR3C2 TNN KCNJ5 CCNP BDKRB1 GIMAP8 RND1 ACSM2A DIPK1B PLPPR5 GABBR2 RTN4R IRF6 LRRN4CL ALDH1A2 ST14 ST6GALNAC1 TIFAB TRAF1 EMCN RASGRF2 PTGIS CD22 MASP1 PGM5 FXYD6 ZNF878 CHRNA5 FOLR3 ENPEP WDFY4 CADM1 GIMAP6 CD2 NOS3 CARD14 IGSF10 NUDT4 KCP CCL22 TFPI2 WT1 MN1 SULT1C2 F13A1 ADGRG6 NIBAN1 SLC6A12 RASL12 DNAJC5B MMP3 GRAP MFSD2B PCDHB6 LAMA5 DAO PREX2 DIRAS2 KCTD16 ATP2B2 STUM HHIP TM4SF19 SPP1 CST1 FRMPD4 CLDN16 FAM181B SLC7A2 GCOM1 NEDD9 LRATD1 HS6ST3 PODXL TSPAN12 DTX1 ERC2 NKD1 SPMAP2L HIP1R FAM107A CPN2 NTNG1 EREG IGF1 SLC7A14 FRMD4B CYS1 DLG2 SLC13A3 ANGPT2 MT1M SPAAR C5AR2 SHISA3 CYP1A1 TNFSF11 ZNF534 FAM120B CLIC3 ACVRL1 OVOL1 TAMALIN MMRN1 RAB27B TMEM92 CD33 TAL1 SMAD6 CASP12 CSF2 PTGES OCIAD2 KLRF1 C4B ACSM3 BIRC3 PTPN7 C2CD4A IFITM1 AKR1B15 KDR SSPN MYRIP IFI44L TRIL PLB1 SLC22A1 NCAM2 TMEM171 CXCL9 DNAH11 ZNF572 TACSTD2 PLTP GPC4 RCSD1 TJP2 TINAGL1 FLT1 ITPK1 ST6GALNAC3 SLAMF7 MYOCD GJA5 GJA4 SLC12A8 SLPI ATP2A3 PCDH10 ITGAX EHF C11orf87 TMEM108 MMP12 RUBCNL EFNA5 IRX1 FABP3 MMP13 H2AC11 FOXF1 CACNG7 PTPN6 HCST ENTPD3 OCSTAMP DAPP1 GCNT3 THBD CDK18 AMZ1 TBX20 SELP DISP3 INHBB ADCY2 LRRC70 SCN3A ATP1B2 KCNMB4 PLEKHG5 MMP7 FUT1 MEST HS3ST2 ZSCAN31 EPSTI1 MFNG TRIM67 RETREG1 CLSTN2 LDLRAD2 PTPRD SLC19A3 RNF208 DYNLT4 EXPH5 SPATA12 PLXNA2 ANXA3 SLC22A23 KLKB1 ESAM TP63 C17orf113 TMEM232 CIMAP1B ZBTB7C KRT7 GPR143 NOSTRIN MARCHF3 NDRG4 DCSTAMP ACOT4 WNT7B NSG1 SIGLEC1 CYP2S1 CHRDL1 MYCBPAP SSTR2 CACNG8 FSBP KIF19 MYCT1 MDFI NHERF2 ANO1 ACAN ARAP2 TNFSF14 FGFR2 COBL ATP1A2 RHCG GATA2 PRKAR2B ERICH2 TNFRSF9 BMX NFIB TGFB2 SYNPO MEGF10 ST8SIA6 MX1 PAK3 CDRT4 MMP10 CBX2 TMEM176B MYOZ1 CORO2B UCP3 CA2 L1TD1 RAPGEF4 SLC6A7 L3MBTL4 LRRC4B SHE HSPG2 FBXO32 CACNG6 DGKG DBX2 APOC1 HHEX PCDH7 SYT7 DNAAF3 SPATC1L DAPK2 PRKCH GDF6 CARD11 SQSTM1 LIPG TBX5 ADCY8 TXLNB OSM NRG1 FTH1 DPEP2 IL2RG ROBO4 SIGLEC15 ADA2 DMTN BEX2 MARCO CYP39A1 ANKRD18A NUPR1 L1CAM CD93 BCL6B MEX3A PTHLH PKP2 SELPLG ABCA9 MMP9 CSF1 MFAP4 CPA3 BEST1 AMIGO2 SPTBN5 INSYN2A CACNA1G RFLNA TMEM163 NLRP14 CCR5 RHOJ FMO2 TENM4 CTTNBP2 ARFGEF3 NCKAP5 TMEM200C GDPD1 LUZP2 PAPLN RELN KLK4 NIPAL4 MOV10L1 HRK FGR MYZAP ZNF492 DHRS9 MATK ETV3L SOX18 CCDC68 ANKEF1 GDF7 PTGS1 CYB561A3 PMCH WIPF3 SHH CYYR1 CLEC14A NFATC2 PPL LOXL4 RTN4RL2 CCNJL COL25A1 DLX2 ATP8A1 ZNF117 JPH2 SCUBE1 FGF18 FER1L6 RGS5 HGF MME SLC28A3 B4GALNT4 CPM RASGRF1 GIPC2 GRB14 NTN1 HES2 ST8SIA1 GPR4 COL8A2 ANKRD24 CTSH SCX USP2 CD300LF CNIH3 MLIP BRINP1 LAMA3 ELMOD1 TRAPPC3L MEI1 CCNA1 EGLN3 DPP4 GSDMA ARHGAP45 MCOLN3 PRDM16 TOX2 AOAH CCL8 NECTIN4 JAG2 CR1 SULT1E1 CILP TEK OR1L8 HOPX HOXB7 NR1H3 CPB1 SHC4 SEPTIN1 VWF SLITRK1 PPP1R1B ITGB4 PROX1 SPAG17 LRRC36 PDE3B SERPINB9 CCDC188 CFAP57 SLC44A5 KRT18 KCNAB1 NR5A2 NPTX1 GALNT8 CHD5 RIPOR3 CYP26B1 KLHL4 BDKRB2 PLPP4 ERP27 MX2 CHIT1 PIP5K1B SEMA3G COL11A1 NOTUM CA4 NRXN3 PEAR1
Column: 13075_2026_3849_MOESM3_ESM.xlsx-M2_vs_M1_UNSTIM-M2_vs_M1_UNSTIM

Genes (813): KCNE4 HRK CNTNAP3 RASGRF2 SLC9C1 G0S2 GALNT12 GRIN2A FOLR2 DACH1 F2RL2 CAVIN2 BSN TSHZ2 XIRP2 ENTREP1 ITGAM LRFN5 DMRTA1 NOVA2 MYRIP ACTBL2 DSC3 ARAP2 ACRBP CACNG6 ANGPT2 ST6GAL1 ADRA2B MLXIPL MBOAT1 EFNA2 LFNG ADCY8 HOXB3 USP2 PTAFR SP8 GPR162 SOX9 ANKLE1 LYPD1 IL1R2 APOBEC3B PECAM1 SLPI SH3RF2 FCN3 BCL11B MXRA5 CHST4 MCOLN3 CDS1 PIEZO2 DENND2A COL25A1 LYL1 MASP1 CDA AGAP5 CXCR2 ALDH1A2 MCAM MREG SLC44A5 FPR2 ANKDD1B FBXL16 S100A9 JAML VNN1 ADAMDEC1 VSIG2 CYYR1 OIT3 BHLHE41 HSPG2 KLHL13 AMIGO2 TSPAN18 NPIPB11 FOXS1 SEMA4G CDH5 LHX9 TBX5 PNMA3 DBP TNFSF14 MAB21L2 CCL22 NPIPB6 SOX17 HOXB4 CD72 GALNT4 SPINK5 TTC36 TRAF1 STAC2 CCDC68 BMX SPINT1 APOA5 BMP6 SEMA3E STAC CRTAC1 FGF10 UCP3 EML5 MYH16 CYP7B1 SPNS2 DCLK3 ERFL KLHL23 NRG2 LTBP4 GPR143 CPNE5 SEMA6C EDN1 SEMA3A LAMA3 FBXO39 LPAR3 MARCHF3 HS6ST2 IL36R ANXA3 MMP16 CLEC14A THSD7A ENTHD1 SAMD12 CCL24 CLEC7A BCHE SMAD6 KLHL38 SERPINB2 FAM209A GRM5 IL1RAPL1 MAP2K6 CD200 ATG9B RAMP2 TAMALIN CCDC183 MTUS1 MYLK4 NDRG4 ZNF208 CSF3R MTMR7 HOXB5 SELP MN1 RNASE10 SEL1L3 PDGFD CD93 FAM107A CD1A RHPN1 FIBCD1 CNTNAP3C FRMPD2 LRRC36 ABCA13 BIRC3 KCNJ6 MFNG SERPINB9 CCL13 ANKRD63 PTPRB SOX18 ACP7 PCDHB11 SYT16 CD209 DCAF11 PDE4B HOXD1 PAPLN CAMP CLDN11 WT1 ATP2A1 PTX3 WNT11 CD86 LGI2 DLGAP3 DYNLT5 PTPN22 DHRS4 SRPK3 ERC2 BEX1 RARRES2 PAQR5 NLRC3 CARS1 CHD7 RETREG1 CACNB4 ALDH8A1 VSTM2L SYK HAPLN3 REEP1 TENM4 FOXO1 MS4A4A DHRS9 TOX2 TOX SULT1B1 CLSTN2 PROX1 SLC1A2 CLEC12A SAMD5 CXADR MMRN1 ICAM2 ACVRL1 FOSB F13A1 CLEC2D CIBAR2 GDF3 PAX9 TXNDC5 MMP9 PRR29 CRACR2B GSDMA FAM124B EPHB4 FLRT1 LIMCH1 GIMAP6 CYP2J2 CDH23 COL21A1 PKD2L2 TMEM88 NEDD9 CDK18 S100P C5orf46 RGS7BP ABCC11 TCAF2 TMEM235 TDRD10 SPARCL1 PTGES3L PDE3B KIF26A TSPAN11 ST8SIA6 PDGFRA TREM2 TUBB3 CACNA2D4 CLU IL23A HOXB7 ADAD2 UNC5A EFNB3 CDC42EP2 TSPAN13 NYAP1 HOXB6 RHOJ SLC22A1 FRMPD4 PRTG IGF2 PDE9A KIAA1210 SLC16A10 MAS1 GPR26 TSPAN12 CTTNBP2 HES2 NLRP14 CFI RSPH1 SULF2 EPB41L4B EPHA6 CRABP2 NOS3 TNFRSF10C CLDN16 SBNO2 TIE1 BCR PTGS2 PKP1 LRRN1 F2RL3 TMEM236 EXOC3L1 TMEM38A WIPF3 SLC13A3 PEAR1 INSYN2A DPYSL4 DSC2 SLC7A14 RNF144B LDLRAD2 RHCE CRYBB3 RAC2 ARL11 HPGDS RIPOR3 MME ZNF711 FUT7 CEACAM1 RORB MYZAP OCIAD2 IRF6 TMEM71 TMEM200C IL33 JAG2 CRACD ESRRB EFNA1 EEF1A2 GCOM1 STYK1 LPL CD101 TMSB4Y VPS28 PCDH17 PTPRQ PLEKHM1 PDE2A OXCT2 NTSR1 PDZD2 COL10A1 CXCL11 PDGFB SFRP2 LIPG IL34 PCDH1 MAK ATP2A3 CPA3 SPINK13 IL17RB SNCAIP RAPGEF4 COL8A2 CACNG7 TGFB2 SLC8A3 B4GALNT3 HEY2 NDP SULT1E1 SLAMF7 PRKCH IL11 CIDEA CNNM1 PTN RGS5 GATA2 GDF7 KRT16 HGFAC SEPTIN5 RDH5 ADGRG1 PI3 EFCAB12 KIT NDNF PLGLB1 BDKRB1 HOXC5 PRG4 DPP4 PRXL2A KCNK2 C20orf204 MYL4 FAM174B INSC MDH1B SLC28A3 LIN7B MYCN KLF17 PIK3R6 GABRP GSTT2B TUNAR CADM1 ECE1 IL2RG CHRM3 RRH GPC4 YTHDC1 CLSTN3 ARHGEF15 RASIP1 MID1 ENTPD1 RNASE6 CFAP54 ELMOD1 BANK1 SIGLEC15 KLRG1 MOB3B MGP TAL1 KRT15 OR2W3 CRLF2 TMEM176B FBP1 AFF3 DIRAS3 DKK1 CPAMD8 PEBP4 MEGF10 SLC37A2 ZNF117 PGM5 TGFBR3L CPM MMP10 SLC5A10 ST6GALNAC1 SLC14A1 MMP15 INCA1 PTGIS GIMAP8 GJA4 HOXA2 PCDH7 HTR1B DND1 FBXO2 ST6GALNAC3 PDK4 NTNG1 S1PR1 MEP1A GRAP STXBP6 RNF182 ZBTB16 MBLAC1 CD4 SH3GL2 SCARA5 HTR1D KCNQ5 COL4A1 COL6A6 SBK1 TIAM1 CSF1 OPCML LHX6 FOXP3 DIPK1B LRRC70 HLF GREB1 ZSCAN31 PLBD1 CALCRL TNFSF10 IGF2BP1 MTCL3 KLHL4 ROBO4 H2AC15 SHC4 MARCKSL1 FUT1 FLT1 CD37 MYOCOS PRCP RARB FAM133A TNFRSF25 TESC EDARADD MYCT1 MS4A6E ZNF878 PCDH10 PALMD KIRREL3 NRK GBP4 TPPP3 IMPG2 ARHGAP28 OR1L8 PLPPR3 GJA3 PPFIA2 PTHLH MMP7 HGF GIMAP1 SEMA3D DRP2 TRABD2B TBX21 TAPBP COBL FER1L6 MOV10L1 SELENOP TCIM BEAN1 LDB2 TINAGL1 S1PR5 TRIM54 SLAMF6 DTX1 PSTPIP1 SNCA PKD1L1 MAMSTR ID1 SPTBN5 DBNDD1 EGFL7 SRGAP3 SLC38A4 HHEX CILP2 CUTA ESR2 KLK4 MEX3A SLC6A12 MMP3 FAM20A GZMB MRC1 VSIG4 CARD11 SMIM32 PYHIN1 PDE1A ANKRD30B CD1B ABCA9 LOXL4 MOSMO PSME1 AOX1 EYA2 LGALS9B CXCL9 S100A8 CPNE6 MARVELD2 KL GPR78 FOXL2NB GPR39 MLIP GIMAP7 RAB44 FAM110D RANBP3L CNIH3 DHH MYB CASP12 CIMAP1B RIPOR2 PTPRD KDR NOG GSC STMN2 DMTN MCF2L2 PCDHA7 SULT1C2 ADGRV1 LRRN3 NPIPB13 ATP8B4 TMOD1 RND1 TCF15 NTN1 GFAP IL33R FCGR3B NHLH1 ESAM ATP2B2 PTCHD1 TMEM158 NRCAM BACE2 GATA3 CD52 ART4 GNG11 NTF3 SLC26A7 STMN3 SOX7 KCNMB1 SHE MOBP RTN4RL2 ACSM3 KLHL3 PTGER3 MDFI RASSF10 TLR8 B4GALNT4 ST6GALNAC6 ST8SIA5 DNASE2B GJA5 KRT17 ZPLD1 AQP1 NSG1 IL18R1 RARRES1 SPTLC3 SPP1 SLC7A2 DOCK3 DCSTAMP ABLIM1 STEAP4 BMP4 SEMA3G PRKCB PPM1E MSI1 SHC2 FAM43B CILP VCAM1 HHIP MYEOV GPNMB TF MMP13 TSPAN8 EPHA7 RASD2 SH2D3C CRYBB2 PLIN4 ACAN NR5A2 DGKG ACBD7 CGB7 FOXF1 HYAL2 THRB TEN1 SCUBE1 KCNJ5 BCL11A CR1 DNAJC5B LCE2A HAAO MFRP FGD5 TMEM45B PTGES HIP1R SLC67A1 FGR IRF4 CADM4 SPATA12 BCAN NPAS3 FAT4 NRG3 AQP9 FUCA1 ITGB4 SH3BGRL2 ALDH3A1 PON3 ARHGEF37 MAMDC2 MMRN2 OMD ZNF608 TP73 JUP SLC12A8 CD163L1 AP1S3 RYR3 RIBC2 CLGN SIM1 IFNLR1 CHRNA1 SYNPO2L VWDE HLA-F VWF KANK3 SYNPO ENPEP MARCO FBXO43 PRSS3 RANBP17 WNK4 KCP GJB2 COL11A1 MAFA DLX2 CDK15 LRRC4B ELAVL4 RHOF C1orf115 ABCA6 ADAM28 PEX5L GBP5 HID1 FAXC HS6ST3 MPZL2 UCN SLFN12L TFF3 SLC26A9 PLAT ENKUR LMO3 ABCA8 SH3TC1 ANKRD65 SULT4A1 PODXL2 CACNG8 CD300LB SELPLG FCMR OR1Q1 CACNA1C C8orf89 ZNF750 TMCC3 MMP12 SCN3B KRT7 NUP160 ELP5 SPAAR FBXO16 TNR KRT18 ABCG1 ANO2 ATP1B4 CYP1A1 EFEMP1 LYVE1 PDE10A MAL2 ABHD14A DYTN NDST3
Column: 13075_2026_3849_MOESM3_ESM.xlsx-M2_vs_M1_SF-M2_vs_M1_SF

Genes (1284): INA IRF6 CKB TMEM217 TMEM45B ANTXR1 TUBE1 CHRNA1 PSME1 THBD SPMAP2L KLHL41 CLEC5A SPATA4 NR6A1 PTPRQ PPFIA2 EOMES P3H2 DNALI1 MACIR SLC17A7 LRATD2 TNFRSF11B OR2S2 CRABP2 SPAG17 CSRNP3 SPX FBP1 AFP SMIM43 PLAAT1 ERFL CFAP45 NLRP3 MYO5B KCNMB1 PDGFRL ADRA2A APOL6 EGR1 DHRS3 GPR83 AKNAD1 USP2 IL1RN SCIMP GYG2 CDC20 ZFP36L1 CARD6 TUBB4A COL8A1 HECW1 H2BC5 WARS1 EVI2A OVCH1 ELFN2 SLC2A1 SLC14A1 IL16 RGMB CPE BMPER MAF CDCA7 ASPN SGCG ACBD7 BMP2 GCNT3 BICC1 ADHFE1 ODAD2 AOAH MIOX USP53 CCN5 DIO2 RIPOR3 CCL28 PRRX2 CHAC1 DDIT3 DNER CNNM1 ARHGEF25 XG SLC25A52 B3GALT5 FAT3 RAB42 PSPH LGR5 FOS SDR42E1 SAMD13 CETP PIMREG RUMY4 CD1A INSIG1 SNX9 HORMAD1 KIF23 ZBTB7C GLDC IFITM10 PRSS35 SCUBE3 SERPING1 B3GALT2 SRPX2 FJX1 EPHX1 CDKN2B BEST1 ATF6B ZCCHC14 SNED1 NMB NUAK2 NEK2 CNN1 DHCR24 TMEM119 MMP13 PRC1 LSS TRPM3 PKP1 FOLH1 OLFML2A DEPDC1B PLIN4 GOT1 NTF3 KCNQ5 SFRP1 FRRS1L KCNJ2 FGF12 RANBP3L INHBE SLC8A1 CATSPERE LIPG TEX9 DLX5 PIP5KL1 GRPEL2 PCDHB14 TMEM97 H4C11 EGR3 TNFRSF4 PLPPR3 CYP7B1 AP2A2 GPRASP1 FAM241B STBD1 NR4A3 MCAM YDJC FMO1 ADM2 GABRR1 STMN2 MKX CHRM3 ALCAM RGS17 S100A13 MEGF10 MAGED4 STXBP6 MACROD2 SATB1 SLC6A9 IL1R2 EGF REM1 PLXDC1 ISLR2 MARS1 SIRT4 TPST1 TMC8 KCNG1 OR2W3 TGFB2 IFT80 VEGFA TWIST1 HERC5 PPL ACSM5 PXYLP1 L1TD1 LONP1 ZSWIM5 ULBP1 PDK4 PTTG1 ALK CPAMD8 PDGFD PCK2 CCDC188 TSLP GRIA1 EDNRB PDGFA TGFB3 WNT16 TNFSF4 ITGB4 IMPA2 SLC20A1 ALDH8A1 SGPP2 AK7 SCARB1 SHC3 TP53TG3D RAB33A MYH15 DMRTA1 KLHDC8A MMP12 MSTN NOX4 RARB TBX21 MCMDC2 IRX5 CHD5 IL6 EPRS1 CORIN MOCOS PLA2R1 DPT GPR26 OGFOD2 PIANP CLEC2D CLSTN2 SC5D MLXIPL NRG3 LGALS9B TRIB3 UNC5A RGS4 KANK4 TRIP13 RARRES1 C6orf132 ITGA8 TSPAN11 ABCA9 HAS2 ATP1B4 CORO1A TMEM236 TNFRSF11A SULT1C4 HS3ST2 RCAN1 TRIM54 ENO4 P2RY8 PRKN SLC1A5 CDH15 FOLR2 MTCL1 SCX OLAH SPTA1 DLX1 RAP1GAP ADCY8 CENPV BHLHE41 SYNGAP1 CBX7 WNK4 SH3PXD2B MYO1D SQLE KCNJ8 PABPC4L CYP27A1 KREMEN1 IL20RA CFAP300 POC1A LMO3 PALM SYBU PAPLN SORBS2 CSTA NR5A2 TF SARS1 VWCE SYN3 RGCC AKR1C1 MGAM PCSK1 CHDH TAGLN MRGPRE TMEM38A HSF2BP TBX5 FGF10 FADS1 DYRK2 MBP CCKAR GAS1 KCNK15 APLN ETV1 GJB2 DLGAP3 LRRC17 MTMR8 CTTNBP2 HOXD3 MASP1 C5AR2 ACAT2 IRAG1 AURKA DPEP2 TRPC3 PLXNA2 PAK3 PGK1 PPARGC1A SHC2 REEP1 SLC43A1 IMPG2 KCNN2 PPM1E SLC38A1 DRC11 FBXO16 ANGPTL6 JPH3 LRRC3 PTGS1 RAB27B CYS1 SYT14 PCLO CLTCL1 PRR11 POU3F1 IL19 SESN3 CACNB2 ADD2 COL14A1 ST8SIA5 GGTA1 ADGRA3 SIGLEC16 C16orf95 HMGCR RHBDL3 ACSF2 GPR84 NDRG2 ACTBL2 CCL2 TUT7 HSD11B1L HPGDS PDZD2 SH3BGR ST8SIA1 HRK PCDHB16 GPHRB LDLR PAPPA2 GKAP1 GRB14 PPP1R1A CCNB1 NBL1 HK3 CATSPER3 PDK1 ADORA1 SPAG4 RUMY2 CD1B IL17RD GUCY1A1 RHPN2 CFHR1 CCBE1 HCAR3 TCAF2 CCNA2 OSBPL6 AKAP19 FOXQ1 PCDHB5 REC8 TCF7 KCNJ5 PSAT1 SPTLC3 FBXO2 CAMK2N1 RHOF PBX1 BMP8B ABCA10 RABGGTA COL24A1 GJC2 FSTL3 ENTPD3 ITGA6 AOC2 CEBPG OXCT2 BRINP1 DMC1 GPR150 GPM6B SP6 BTBD8 EGLN1 TCEAL2 S100P CLEC1A RGMA EFHC2 STAC2 CHRNA9 C11orf87 BMP8A FMO2 TRAPPC3L NXPH4 ANKRD63 PDGFRB DBX2 CILP2 ST6GALNAC2 ELMOD1 CASS4 KCNT2 ANKRD18A ERFE BSPRY DHRS2 CXCR2 RAB39B KCND2 WNT7B FMO5 PNPLA3 BFAR SPNS3 CLU CCL22 WDR17 GUCY1A2 LRRC38 HSD17B14 JADE1 HMGCS1 FAM167A AKR1B15 TMEM117 RASSF9 SLC5A3 GPR34 SERPINE1 CEMIP2 H2BC8 ALOX5AP ANKDD1B ATP2A1 DRC10 STON1 ASNS CD34 BNIP3 KIRREL3 NIBAN1 CHST1 TSPAN2 ABCC9 ZC3H12D CCDC146 RNF128 BICDL2 SLC40A1 TNFSF11 CCDC80 EML5 LYZ IDI1 IGSF10 LIPE SNORC VLDLR MYCN TIFAB SLC10A6 SLC24A2 DKK1 PTGES PTGIS FDPS TRIM67 SALL2 HSPA5 BMF PLXNA4 CD226 EREG TREM1 GEM FBXO43 IFNLR1 PTGER2 PLEKHA4 PBK AMIGO2 PLSCR4 USP6 CD244 VWA1 PDE5A ART4 HMOX1 LEFTY2 IQGAP3 CPZ TBX19 DLX4 SLC31A2 LYPD6B GIPC3 SYTL5 DNM1 ADGRF4 NOS2 TRIM29 CAP2 PODXL CCL24 SLC22A14 LAT2 SKA3 MDGA1 KRT15 SHF THRB LTK FBXO32 HAPLN1 BDKRB2 SMIM32 SLC29A2 ERG28 AMDHD2 KLF17 TMEM156 HOMER2 DCLK3 TP63 FOXP2 RIN2 DSCAM PSEN2 HEYL TLL1 TMEM163 LCNL1 SELE TM4SF19 ITGB7 GPR68 PDCD1LG2 LEF1 ENPP5 C16orf96 FLRT1 HHIP SLC6A7 PCDHB13 MARCHF4 SCN4B SOCS1 SLCO4C1 RUNDC3B WDR54 HSD17B7 ENAH NAP1L2 BAIAP2L2 ACKR4 SLC6A6 DND1 PPP1R3C CTRL DBP FLT1 CA2 XPOT PLEKHG1 LRRN4CL CPNE6 PRG4 SSTR2 ATP1B2 PAX9 SCRG1 IL15 UNC5C MVD FNDC1 ELAVL4 CDKN3 NXPH3 CYP51A1 GPRC5C C5orf46 ACP5 KNDC1 CNIH3 SERPINF1 SUSD2 DHCR7 NKD1 ENO1 CHRDL1 CPO SGIP1 MLIP EXPH5 ABCB1 HUNK TG SIGLEC11 AKAP6 SIGLEC8 GFOD1 HTRA4 CERS4 ESM1 RRAD CRHBP PLK1 BMP4 GPRASP2 TPPP LRRC46 PLVAP EPHA3 SLC7A8 OLFML1 AP1M2 NR4A2 NIPAL4 ADRB2 RAC2 KLRD1 GRIP2 PDE6G ADAMTSL2 MVK PDGFRA KCNA3 FBLN1 MOV10L1 GLI1 QPRT ADGRV1 COL3A1 PNPLA1 KRT17 GAPT SMS CCDC170 RND1 RAPSN SUPT20HL2 DYNLT4 HSPA13 GARS1 YPEL4 SYT17 GPR82 STON2 RADIL CLIC6 INSYN2A HGF YPEL3 DNAH10 SLC28A3 CD28 OMD NHSL2 RASL10B STEAP4 ZBTB20 ESR2 JAML MAP3K4 ABCA8 DACT3 ZNF423 SMIM5 HUS1B NEBL F2RL3 WNT9A PAK1IP1 ALPL SAT1 LAMA1 IGFN1 PCDHGA3 KLRG1 TCEA1 MTHFD1L OLFM2 VNN1 G0S2 ST8SIA6 PGR BANF1 BMAL2 GAREM1 LYVE1 FPR2 PURG IFITM1 RAMP1 GPR156 GMPR GADD45G ETS1 ITPR1 FGFR2 HTR1F GREM2 EHF ADCY1 VSTM4 JPH2 CTIF RNF157 CACNA1G CLEC2B ARMS2 INMT CRLF2 CDKN2A FTH1 FNDC11 PRDM6 SLC25A27 ITGA10 ARFGEF3 DAPK2 IARS1 ADAMTS12 ARNT2 MRAP2 PRDM16 INCA1 SHMT2 TPD52L1 TM4SF18 FRMD5 LRRC4B WWC1 LRRC32 STC2 PHACTR1 ANO4 ITGA9 TXNDC16 ACSM3 NOVA1 PTPRH TENM2 FOXF2 SMAD9 S1PR3 GTPBP2 OSBP2 C2CD4A GPR4 MSMO1 MME PITPNM3 SH3GL2 FOSB ENDOU KCND1 VWA5A KCNE4 SLC6A12 ARMCX1 CASTOR2 CMTM8 N4BP2L1 CAND2 HRAS PYGM TM7SF2 CSDC2 PABPC5 CYP39A1 P4HA1 PMCH ALDH1A3 DEPDC1 NOTUM ZNF704 CARD9 NOG GPNMB EPHA7 KLHL32 RNF122 ANO1 JAKMIP3 ITPKA CTH CDH2 SYP PCDHA4 ACTA2 SLITRK4 CHST4 EEFSEC PLCH2 NNAT DKKL1 LHX6 LILRA6 H2BC4 CCL13 MAPK10 CYGB NDRG4 TNFSF15 YWHAE MEOX1 DNM3 PTPN7 GAS7 VAMP1 CYB561A3 INHBA TMEM108 LSMEM2 VN1R1 EGLN3 ADAM33 OIT3 SVEP1 PCDHGA8 PBX4 MGAT4C COL4A6 GALNT5 ETV3L DDIT4 TSHZ2 CTSF CD209 NLRC3 ZSCAN2 TRPM6 FRK HOPX MMAB CACNA2D4 SELENBP1 SOX6 XDH PCDH19 PCSK9 RAD54B CYP26B1 ICAM4 MX2 MTHFD2 NFATC4 ATP2B2 ZNF878 CKAP2L IL2RA MAFB GPR78 CXCL5 RYR3 DPP4 CD300LB SMIM11 PCDH7 ADGRD1 RDH8 NPTX1 MYRIP SPP1 OSR2 TMEM130 CPN2 ZNF610 FOXD1 CHRM2 PPEF1 DEF6 PNP SMOC1 FERMT1 ALDH1A1 PNMA8A AKR1B10 MMP10 ADGRB2 PLIN2 KLHL13 POU2F3 TINAGL1 BMPR1B AMPH IL26 CCDC181 CPB1 MYH16 MYEOV CRIM1 NLGN4Y PLCB1 GATA6 WHRN WNT4 CEMIP FABP3 SLC16A9 RASGRF2 CRYGS FADS2 CNTNAP1 TEX15 ARRDC4 RASEF COL10A1 DLL4 LYNX1 PROX1 RGS2 OPCML TRIM9 EYA2 STAC ENO2 KCNK13 ZNF750 NKX3-2 RGPD2 EPB41L4B PLPPR5 TMOD1 OSM ANKRD33B BEAN1 RTL9 TXNIP RMDN2 YARS1 XAF1 PDE11A CRYBB3 AEBP1 SINHCAF GRIN2A PPP1R1B PGF RNASE2 FGF18 BMP7 FER1L6 IL1B PLEK LAMC2 B3GNT7 SERPINI1 AK8 STK33 GPT2 LEP ENPP1 ZNF385D SYNDIG1L ID4 SMAD6 SYPL2 PTGIR GSTM5 ASAH2B EIF4EBP1 DLGAP5 DTX1 GAS2 MACC1 FAXDC2 RIMS3 CNTNAP3 SLC7A1 NUF2 RASD1 NPPC SREBF2 FASN CDCA8 NSG2 TCN1 IER5L DUSP15 FAM20A LUM SELENOP GRIK2 KLHDC7B LPL NGF FOXS1 IL33R RTN4R CDS1 ESPL1 VSIG4 MCTP2 FCRLB ZFP37 TMEM266 CDH23 CMKLR2 TSPAN13 COXFA4L2 REM2 CREBRF EDNRA GALNT12 JAG1 PRRT2 MAL2 CPNE7 NECAB2 FAM20C PCDHGA4 RDH10 PLD6 LRRTM2 DGAT2 SPAG5 DSC3 NTN1 SRRM3 IL20RB PCDHB9 STARD4 LURAP1L ADAMTS9 COLEC12 ANGPTL2 TMEM178B SLC2A12 PROC GLI3 LRRC66 TNFSF9 ZC3H12B SMN2 ALPK2 CDX1 COL28A1 CDCP1 SLC12A8 KRT19 RIMKLA KRT14 AGAP5 UNC5CL PCDHB12 ANKH CNR2 HSPA9 GSG1 SLC1A4 RCAN2 SCD PIK3CG PTPRR PCSK4 TMEM92 BAIAP2L1 TMT1A TMEM35A SLC22A23 KIF21B CYBRD1 LRRIQ1 ITGAM NEDD4L ENTHD1 SERPINA9 NLGN4X ABCA6 CPEB1 ARHGEF2 NRSN1 ATF5 ALOX15B HKDC1 OCSTAMP IRX6 CD1C LRATD1 MAB21L2 BUB1B TRIL CRLF1 AKR1C3 EBF3 RND3 CHRD SGK2 RFTN2 NRG1 TXLNB ANKRD37 BACH2 ITGA2 ALOXE3 IL1R1 PTGER3 HR TNFAIP3 SMPDL3B SAPCD2 CFAP97D1 PROSER2 B4GALNT3 PTCHD1 PCDHB8 NRARP PAQR9 MRPS6 ADRA2B ITGA3 PACSIN3 RGN LRRC49 PSD ANK2 GUCY1B1 HCST MYOCD PCYT1B MCF2L OLFML2B ACTG2 DLX3 MRC1 ODC1 NKAIN2 XKRX CST1 TRIM7 MALL LRP1B SAMD11 CCDC68 SLC6A16 NPIPA1 VIT NEO1 SUPT20HL1 HECW2 PCDH18 PKP3 MATK GPR35 GDAP1 ANLN RASL12 ATP8B4 VSTM2L PDGFB TUBB2B CMYA5 COX20 PTGDR TENM4 GARIN5A PMAIP1 UBE2S KCTD16 TOX RORB AK4 ASB5 AHRR CR1 JAM2 IL1RAPL1 ITPK1 INSYN2B KLHL38 GOLGA6L4 MEST CD200 SFRP2 PFKP LCN1 FGF7 LYST LRFN5 SLC7A5 CEP55 PHGDH SSTR1 CTHRC1 FDFT1 SLC38A3 ACY1 HMMR MYBPH UAP1 PTX3 GFUS PIK3IP1 SCN3A MMP25 BEGAIN SOX5 DNAH7 CBS CDON SYTL3 LYPD1 GAPDH IRS2 THBS4 TMEFF2 SERPINB7 ROR2 CDH4 IL2RB SIGLEC15 TMEM132B KLRF1 TGFBR3L PTGDS SCARA5
Column: 13075_2026_3849_MOESM3_ESM.xlsx-M2_SF_vs_UNSTIM-M2_SF_vs_UNSTIM

Paper: PMC13543596 (part 2 of 3)
